Gene lists read by software from the paper's tables and supplementary files (Rummagene). Names were converted to human gene symbols, whatever the organism studied; row order is not kept.

Genes (9): STK4 CSF3R G6PC3 SLC37A4 ELANE SBDS WAS HAX1 GFI1
Column: v1.xml-Table_1-Affected_Gene

Paper: PMC3559001
